Paper: PMC10518297
Gene lists read by software from the paper's tables and supplementary files (Rummagene). Names were converted to human gene symbols, whatever the organism studied; row order is not kept.

Column: 12024_2022_Article_545.nxml--Gene
Caption: Primer 3 plus was used to design 2**1**  SNP markers included in the Ear-Plex system for ear morphology prediction ordered according to prediction rank with molecular details and genotypingMRPS22TBX15EDARSH3RF3TGOLN2TF binding siteLOC107985447SP5SLC4A1PP1LRBAXPNPEP1FLJ20021GCC2WDR3LOC100287225MRPS22, FOXL2GPR126, LOC153910Antisense to MYO3bSULT1C2P1
Genes (10): XPNPEP1 WDR3 SH3RF3 TBX15 GCC2 LRBA TGOLN2 SP5 EDAR MRPS22
